Paper: PMC5999780
Source: Rummagene, which extracts columns of genes from supplementary tables. Genes are given as human symbols even where the study used another organism, and not in the table's order.

Column: Data_Sheet_1.XLSX-Table_S1-Gene_Symbol
Caption: early childhood, mid-late childhood, adolescence, young adulthood and cortex (adolescence, young adulthood) (Supplementary Table **S5**)  14 ADHD candidate genes spatiotemporal enrichment analysis. Enrichment analysis examining overlap between 14 ADHD candidate genes (selected list after network interaction analysis; see Figure 1, Table 1) and known expression of these genes in various brain regions across different periods of development. Values given are the Fisher's Exact p-values, followed by the Benjamini-Hochberg (BH) corrected values in parentheses. Any result with BH p-value less than 0.05 is highlighted  Click here for additional data file
Genes (95): ADGRL3, ADRA1A, ADRA1B, ADRA2C, APOL4, ARTN, ASTN2, ATM, ATP2C2, ATP6V0B, AUTS2, B4GALT2, BAIAP2, BCHE, BLMH, CAMK2D, CAMK2G, CCDC24, CDH13, CHL1, CHRNA7, CNR1, CNTFR, CNTNAP2, CPLX2, CTNNA2, CTNND2, DBH, DDC, DIRAS2, DISC1, DPH2, DPP6, DRD1, DRD2, DRD4, DRD5, DUSP6, EMP2, FADS2, FBXO33, FOXP2, GFOD1, GPRC5B, GRIN2B, GRM1, GRM5, GRM7, GRM8, HTR1B, HTR1D, HTR2A, HTR2C, IMMP2L, IPO13, ITGA11, KDM4A, MAOB, NDE1, NDUFAF2, NFIL3, NKAIN2, NOS1, NPY, NTF3, NTRK2, PCDH7, PDCD10, PDE4D, PLEKHB1, POC1B, PRKN, PTPRD, PTPRF, RBFOX1, SELENOP, SEMA6D, SERPINI1, SLC1A3, SLC2A3, SLC6A2, SLC6A3, SLC6A9, SLC9A9, SNAP25, SORCS3, SPAG16, ST3GAL3, SV2C, SYP, SYT2, TACR3, TPH2, TRIM32, ZNF75A

Column: fpsyt-09-00251.nxml--Gene_symbol
Caption: Next, we used all candidate genes in Table **1**  Selected ADHD candidate genes based on gene network interaction analysisDIRAS2GRIN2BGRM1NOS1PARK2SNAP25SYT2ATMCAMK2DCAMK2GPDE4DADRA1AADRA1BSLC6A9
Genes (14): ADRA1A, ADRA1B, ATM, CAMK2D, CAMK2G, DIRAS2, GRIN2B, GRM1, NOS1, PDE4D, PRKN, SLC6A9, SNAP25, SYT2
